Paper: PMC9220854 (part 4 of 4)
Gene lists read by software from the paper's tables and supplementary files (Rummagene). Names were converted to human gene symbols, whatever the organism studied; row order is not kept.

Column: jciinsight-7-153045-s290.xlsx-Intestinal_epith_regeneration-DSS-induced_colitis_regenerating_epithelium
Caption: Supplemental table 4
Genes (156): ABI3BP, ACTA2, ACTG2, ADAMDEC1, ADAMTS1, AKT3, ALDH1A3, ANTXR1, ASPN, B4GALNT1, BGN, BMP4, BMP5, C3, C4B, CALCB, CCL2, CCL7, CCN2, CD34, CD44, CD74, CDH11, CKB, CLDN4, CLU, COL12A1, COL1A1, COL3A1, CXCL1, CXCL10, CXCL12, CXCL2, CXCL5, DCN, DDAH1, DHRS9, DPT, DSG3, DUOX2, DUOXA2, ECM1, EFEMP1, EIF4E3, EMP3, EREG, EYA2, F2R, F3, FABP4, FABP5, FBLN1, FBN1, FLNA, FN1, GEM, GJA1, GREM1, GUCY1A1, H2AC13, H2BC11, H3C6, HEG1, HOXB6, HSPA1A, HSPA1B, HSPB1, HSPH1, ICAM1, IER3, IFITM3, IGFBP3, IGFBP5, IGFBP7, IL4R, IRF1, ITGA2, ITPRIPL2, KRT13, KRT14, KRT15, KRT16, KRT6A, LAMA4, LAMB1, LAMC1, LGALS1, LPCAT4, LRG1, LTBP4, LTF, LUM, LY6D, MFAP5, MFSD2A, MGP, MMP2, MMP7, MSN, MYL7, MYL9, NOS2, OGN, OSMR, PCOLCE, PDGFRA, PDLIM7, PLA2G2A, PLAT, PLAU, PLAUR, PLET1, PLOD2, PLTP, POSTN, PPIC, PPP1R15A, PTGS2, RARRES2, RBP1, RBPMS, REG3G, RETNLB, RIPK3, ROBO1, RPL13A, RPL30, RUNX2, S100A4, S100A8, SEMA7A, SERPING1, SLC7A5, SLPI, SPARC, SPARCL1, SULF2, SVEP1, SYNE1, TACSTD2, TAF1D, TGFBI, TGM1, TGM2, TNC, TNF, TNFAIP3, TNFRSF1B, TNFRSF8, TNFSF9, TNIP3, TNS1, TRIM40, UBD, VIM, ZBP1

Column: jciinsight-7-153045-s290.xlsx-Intestinal_epith_regeneration-Fetal_epithelial_gene_signature
Caption: Supplemental table 4
Genes (244): AAAS, ABCC4, ABCC5, ABHD4, ABI3, ACSM3, ADAM9, AEN, AHNAK, AK1, AKAP13, AKR1B10, ALCAM, ANXA1, ANXA3, ANXA5, ANXA8, AP1S3, ARHGAP44, ARHGEF3, ARHGEF4, ARL1, ARL4C, AVPI1, B9D1, BAIAP2, BASP1, BAX, BMP8B, BOK, BTG2, CAMSAP2, CAPN2, CAVIN3, CCDC92, CCN2, CCND1, CCND2, CCNG1, CCP110, CD14, CD44, CD55, CD68, CD99L2, CDH13, CDKN2A, CGNL1, CHRNB1, CKAP2, CLIC3, CLU, CNN2, COL18A1, COL4A1, COL4A2, CRIP2, CRYAB, CTSH, CXCL16, DAPK1, DCXR, DDAH1, DDIT4L, DUSP22, DYRK3, ECM1, ECSCR, EDA2R, EFEMP1, EFNA5, EMP1, EMP2, ENAH, ENDOD1, EPHA4, EPN3, EPS8L1, ERCC5, EREG, FABP5, FAR1, FBXW9, FKBP9, FLNC, FLOT2, FMNL2, FOSL1, FOXQ1, FRMD6, FUT2, FXYD3, GASK1B, GATM, GCNT1, GCNT3, GGTA1, GJA1, GJB3, GLIPR1, GLIS3, GNAI1, GOLGA2, GPC1, GPR137B, GPX2, GSN, GTSE1, HSPA1B, HSPB1, HYAL1, ICAM1, ID2, IER3, IFT57, IGFBP7, IL17RE, IL1RN, IL33, IL4R, ILDR1, INF2, INKA2, ITGB4, KCNN4, KIFC3, KLRG2, KRT18, KRT23, KRT4, KRT7, LAMA3, LAMC2, LAPTM5, LMNA, LY6D, LY6S, MAL, MBOAT1, MCAM, MDM2, MGAT4C, MGMT, MLKL, MRAS, MSANTD3, MSLN, MSN, NCMAP, NFE2L3, NIBAN2, NOXO1, NR1I4, OSBPL5, P2RY2, P2RY6, PAQR8, PDLIM4, PDLIM7, PDRG1, PDZK1IP1, PHLDA2, PHLDA3, PIMREG, PIR, PLAT, PLAUR, PLCD3, PLEKHS1, PLK2, PMEPA1, PMM1, PPIC, PPL, PRKAR1A, PRSS22, PSAPL1, PSCA, PSRC1, PTP4A3, RAB11FIP5, RAB15, RAB27B, RBMS1, RDH10, RGS19, RHOD, S100A11, S100A14, S100A16, S100A4, S100A6, SAMD5, SCEL, SCMH1, SERPINB11, SERPINB5, SFTPD, SGCB, SH3BGRL2, SH3KBP1, SLC19A2, SLC25A48, SLC39A10, SLC44A2, SLC45A3, SLC4A11, SLCO4A1, SORL1, SOX21, SPATA6, SPP1, SPRR1A, SPTSSB, SUOX, SYT8, TACSTD2, TBC1D2, TEAD4, TIMP2, TINAGL1, TLR4, TMEM40, TMEM43, TNFAIP8, TNNI2, TNS4, TPM2, TREX2, TSPAN4, TSPAN6, TTC9, TUBB6, USP46, VAMP5, VANGL1, VNN1, VSIG1, WFDC2, WNT4, WWC2, WWTR1, ZBTB32, ZMAT3

Column: jciinsight-7-153045-s290.xlsx-Intestinal_epith_regeneration-scRNA-seq_cluster_SSC2c_revival_cells
Caption: Supplemental table 4
Genes (41): AHNAK, ANXA1, ANXA2, AREG, BASP1, CCND2, CDH1, CDH17, CDHR5, CDKN1A, CLDN3, CLDN4, CLU, CTSD, CXADR, CXCL16, EMP1, F11R, F3, GSN, GSTA1, GSTA4, GUCA2A, GUCA2B, ITGB4, ITM2B, KRT19, KRT8, LAMC2, LGALS3, LY6D, LYPD8, MS4A10, NUPR1, PLEC, PRAP1, REG3G, SPRR1A, TM4SF4, TOB1, UBD

Column: jciinsight-7-153045-s290.xlsx-Intestinal_epith_regeneration-Clu_revival_cell_signature
Caption: Supplemental table 4
Genes (383): ABCC3, ABI1, ABRACL, ACER3, ACTG1, ADAM10, AHNAK, AIDA, ALDH6A1, AMER1, AMOT, ANO1, ANP32E, ANXA1, AP1G1, APLP2, ARCN1, AREG, ARF1, ARFGEF2, ARHGAP12, ARHGEF28, ARID4A, ARPC3, ARPC4, ATF2, ATP11B, ATP1A1, ATP5MC1, ATP6V1B2, ATRX, BAIAP2, BASP1, BCAP31, BIRC3, BLTP3B, BNIP3L, BRCC3, BRIX1, BUD23, CACYBP, CALCB, CALM2, CAPNS1, CAPZA2, CARMIL1, CASP1, CCDC71L, CCDC82, CCL20, CCND2, CCT3, CD24, CD2AP, CD44, CD9, CDC25A, CDC42BPG, CELF1, CETN2, CFAP20, CHRAC1, CHRNB1, CLDN4, CLU, CNBP, CNN3, CNOT4, COPS5, CREB1, CSDE1, CTSD, CTSH, CUTC, CXCL10, CXCL16, CYB561, CYLD, CYP51A1, DCP2, DCTN2, DCTN6, DDHD1, DDIT4, DDX17, DDX18, DDX3X, DDX5, DEGS1, DIP2C, DLG1, DMBT1, DNAJC15, DPYSL3, DSG2, DTNB, DTX4, DUSP1, DUSP10, DYNLL1, EDEM3, EDF1, EDN1, EEF1B2, EEF1G, EIF1, EIF1AX, EIF2S2, EIF3A, EIF5, EPHA4, EXOC1, EXOSC9, F11R, F3, FAF2, FAM135A, FAM3A, FBXO28, FERMT1, FLRT3, FMNL2, FNBP1L, FNDC3B, FOS, FOXP1, FSD1, FXYD3, GIGYF2, GLT8D1, GMDS, GNL3, GNPAT, GPSM2, GSR, HDAC2, HES1, HK2, HM13, HMGB3, HMGCR, HMGCS1, HNRNPDL, HNRNPK, HSP90AA1, HSP90AB1, IBTK, IFITM3, IGBP1, IL1RN, IRF6, IRGM, ITGA6, ITGAV, JADE1, JUP, KDM5A, KDM6A, KIF20B, KLHDC2, KMT5B, KRT16, KRT18, KRT19, KRT23, KRT7, KTN1, LAGE3, LAMC2, LDHB, LEPROTL1, LRP12, LSM11, LSM6, LSS, LUC7L3, LXN, LY6S, MAP3K13, MAPRE1, MARVELD3, MATR3, MBNL1, MBNL2, MBOAT1, MDM2, MED14, MIS12, MITD1, MIX23, MKRN2OS, MMP7, MOB1A, MORF4L1, MRPL17, MRPL18, MRPL43, MRPL9, MRS2, MSL3, MVP, MYOF, NAPG, NAT2, NAXE, NCKAP1, NEK7, NIPAL2, NME1, NONO, NOP2, NOP58, NSMCE2, NUCKS1, NUP133, ONECUT2, PABPC1, PABPN1, PARP11, PARP8, PBDC1, PCGF6, PERP, PEX19, PFDN2, PJA2, PLAUR, PLEKHG3, PLEKHH1, PLEKHS1, PLS3, PNPT1, PPEF1, PPFIBP2, PPIA, PPIC, PPP1R7, PRC1, PRELID3B, PREP, PRKAA1, PROM1, PRPS2, PRPSAP1, PSCA, PSD, PSMA3, PSMC4, PSRC1, PTMA, PUM2, PURB, PWWP2A, QRICH1, R3HDM4, RACK1, RALA, RANBP1, RBBP7, RBM25, RBM4, RBMX2, RBP1, RBPJ, RFC3, RHAG, RIC1, RIPK4, RMI1, RP2, RPL12, RPL14, RPL18A, RPL23, RPL31, RPL32, RPL36A, RPS11, RPS15, RPS17, RPS19, RPS21, RPS23, RPS24, RPS25, RPS26, RPS27L, RPS28, RPS29, RPS4X, RTF2, RTN4, RWDD1, S100A11, S100A16, S100A6, SAT1, SDC1, SELENOI, SELENOP, SENP2, SENP6, SERINC1, SERPINB5, SETD6, SH3GLB1, SIVA1, SLBP, SLC12A2, SLC35G1, SLC4A4, SMARCC1, SMIM15, SMOX, SNRPD1, SNX3, SOCS5, SOWAHB, SOX4, SOX9, SPRED1, SPRR1A, SPRR2F, SPTBN1, SPTSSA, SREK1IP1, SRP19, SSR3, STOX2, STX7, STXBP3, SWT1, TAB3, TANC1, TAOK1, TEAD1, TEX30, TIMM17A, TJP2, TM4SF4, TMA7, TMED5, TMED9, TMEM43, TMEM63B, TMPO, TMSB4X, TNFAIP1, TNIP3, TOMM20, TOMM7, TPM3, TPM4, TPMT, TPP2, TRIM41, TRIM7, TSLIG3A, TSN, TSPO, TUBA1A, TUG1, TUT7, TWF1, UBE2A, UBE2C, UBQLN1, UGDH, USP22, USP7, VANGL1, VMP1, VPS41, VRK1, VWA5A, WDR26, WSB1, XPO5, YTHDF3, YWHAB, ZFHX3, ZFP36L1, ZNF18

Column: jciinsight-7-153045-s290.xlsx-Intestinal_epith_regeneration-Composite_injury-regeneration_signature
Caption: Supplemental table 4
Genes (55): BATF2, C3, CAPG, CD74, CDK11B, CXCL2, DDAH1, DUOX2, DUOXA2, EGLN3, EIF4E3, EPHA2, GADD45G, H2AB1, HK2, HMOX1, HS3ST1, ICAM1, IDO1, IER3, IL4R, LPCAT4, LRG1, LY6S, MECOM, MST1R, MYO9B, PITPNM1, PLEC, PLK2, REG3G, RHOF, RIPK3, RNF213, S100A11, SBNO2, SLC7A11, SOCS1, SOCS3, SPRR1A, SRGN, STAT1, STAT2, SULF2, TAP1, TGM2, TMC6, TNFRSF1B, TRAFD1, TRIM15, TRIM40, UBD, YWHAG, ZBP1, ZC3H7A

Column: jciinsight-7-153045-s290.xlsx-Intestinal_epith_regeneration-Ascl2_de-differentiating_cell_signature
Caption: Supplemental table 4
Genes (209): A4GNT, ABO, ADAMTS13, AGR2, ANXA13, APPL2, AREL1, ASPH, ATOH1, ATP2C2, B3GALT2, BACE2, BEST2, C1GALT1, C4B, C5AR1, CBFA2T3, CCN2, CD200R1L, CD24, CD36, CD46, CD83, CDH3, CDK17, CGREF1, CHODL, CHPT1, CIB2, CLDN6, CLPS, CMA1, CMPK1, CMTM8, COL11A2, COL27A1, COL2A1, COLGALT2, COPZ2, CP, CREB3L4, CRYAB, CXCL2, CYFIP2, DAZL, DKK3, DLK1, DNAJC10, DNAJC12, DPYSL3, DSE, DUSP6, EBPL, EEPD1, EID1, ENPP5, ERLN, ERN2, EYA1, FAM114A1, FAM174B, FAM20C, FAM3D, FERMT2, FGF10, FJX1, FKBP10, FKBP11, FN3KRP, FSTL1, FUT4, FXYD3, FZD9, GAL3ST2, GALNT10, GALNT12, GALNT3, GALNT7, GDE1, GFUS, GNA14, GPR20, GPSM1, H1-2, HDLBP, HEPACAM2, HERPUD1, HEXA, HEY1, HGFAC, HILPDA, HPD, HPN, HSD11B2, HSPB8, IGFBP2, ITGA9, ITPR1, KCNE2, KCNH2, KCNMA1, KCTD14, KDELR2, KDELR3, KIT, KLHDC8A, KLK1, KRTDAP, LAMB1, LIPH, LIX1, LRIG3, LRRC26, LYPD6, MCTP2, MCUB, MEST, MFAP2, MICAL1, MOXD1, MTF2, MUC2, NDRG1, NHERF2, NRXN3, NTN5, NUPR1, OTOG, P2RX4, PCDHB11, PDGFB, PDXDC1, PET100, PEX5L, PIWIL4, PLA2G2D, PLA2G2F, PLPP1, PLTP, PRSS53, PTPRO, QSOX1, RAB3D, RAMP1, RAP1GAP, RASA4, RASD2, RASSF6, RBP4, REG4, REP15, RNF39, RTN1, SCAMP1, SCARF2, SCN1B, SCNN1B, SEC24A, SEC24D, SEL1L3, SELENOM, SH3BGR, SIL1, SIRPA, SIX1, SIX2, SLC12A8, SLC22A15, SLC26A8, SLC35G2, SLC43A1, SLC50A1, SLC66A3, SLC7A7, SMIM14, SMIM5, SORL1, SOX10, SPARCL1, SPDEF, SPINK4, ST3GAL6, ST6GAL1, ST6GALNAC1, ST6GALNAC6, STIM2, SYTL2, TBC1D19, TBC1D23, TBX2, TC2N, TCTA, TECTA, TGFB2, TLR6, TMED3, TMEM263, TNFAIP8, TNK2, TPSG1, TRIQK, TRPM3, TSPAN13, TTC39A, TTYH1, TXNDC5, UPB1, VCAM1, WTIP
